Paper: PMC7322732
Gene lists read by software from the paper's tables and supplementary files (Rummagene). Names were converted to human gene symbols, whatever the organism studied; row order is not kept.

Column: v1.xml-TABLE_1-Unnamed_0
Genes (6): PRKCA DDIT4L LPIN1 MAPT SNCA EIF4EBP1
